Paper: PMC8674191
Source: Rummagene, which extracts columns of genes from supplementary tables. Genes are given as human symbols even where the study used another organism, and not in the table's order.

Column: JEV2-10-e12177-s005.xls-ESCRT-Macaque-Unnamed_1
Caption: Supporting Information  Click here for additional data file
Genes (32): CHMP7 GAPDH HPRT1 TNF CERS4 CHMP2B CHMP6 GUSB CHMP4B HGS VPS28 VPS37B TSG101 VPS4A IL1B STAM STAM2 CERS3 CERS2 VPS25 CERS1 PDCD6IP CHMP2A CHMP4C CERS6 CHMP3 CERS5 VPS36 CHMP5 VPS37A CHMP4A VPS4B
